Paper: PMC9197414
Gene lists read by software from the paper's tables and supplementary files (Rummagene). Names were converted to human gene symbols, whatever the organism studied; row order is not kept.

Column: ACEL-21-e13608-s002.xlsx-TabS3-Unnamed_4; ACEL-21-e13608-s002.xlsx-TabS6-Unnamed_4
Caption: 3329 African ancestry (AA, mean age 59, 70% women) participants from 15 cohorts (Table **S1**)  Tables S1‐S4  Click here for additional data file
Genes (38): PLSCR1 GPR15 JARID2 PEX5L FOXK2 LRP5 MOB3A ZNF687 MYCBP2 HK2 FARSA IFITM1 TKFC FOXI2 SCIMP MYH10 HLA-A MYO1E LPIN3 ANKRD28 VWF ATP6V1B2 LATS2 HTT VMP1 SOCS3 CRAMP1 RAD52 NLRC5 IFFO2 SMAD3 TRIB1 SLC37A1 PANK4 BMPR1A SELPLG CSF2 ARID5B

Column: ACEL-21-e13608-s002.xlsx-TabS19-Unnamed_16
Caption: 3329 African ancestry (AA, mean age 59, 70% women) participants from 15 cohorts (Table **S1**)  Tables S1‐S4  Click here for additional data file
Genes (47): UBE2C SSR3 KCNQ4 GDF11 ATP2B4 EDN2 DZIP1L BTBD19 RPTOR ZNF175 FCMR BCL3 DNTT TNIP2 USF2 HABP2 VMP1 SEMA7A RALGDS SMAD3 CD68 TRPS1 ERGIC1 HAPLN3 SGCE ZNF771 BAHD1 ARID5B ARG2 ZEB2 NPM1 GIGYF2 KCNS1 CAMTA1 PRR15 PIM1 RPS6KA2 ELN SMAD6 LDLRAD4 GAPDH RIN1 BEST3 MOB3A LRMDA POLK BMP2

Column: ACEL-21-e13608-s002.xlsx-TabS22-Unnamed_4
Caption: 3329 African ancestry (AA, mean age 59, 70% women) participants from 15 cohorts (Table **S1**)  Tables S1‐S4  Click here for additional data file
Genes (28): AIM2 GAPDH VARS1 ILDR1 NPDC1 GPR15 ERGIC1 ZNF544 PLSCR1 PTPN7 HLA-C LGALS3BP HLA-A MAP3K5 EPB41L3 RPS6KA2 TTC39C FFAR2 SCIMP PTK6 TRERF1 PHGDH DIP2C VMP1 DHX58 HOXB4 LEPROTL1 IFITM1

Column: ACEL-21-e13608-s002.xlsx-TabS22-Unnamed_10
Caption: 3329 African ancestry (AA, mean age 59, 70% women) participants from 15 cohorts (Table **S1**)  Tables S1‐S4  Click here for additional data file
Genes (62): HLA-F HYCC1 HLA-E ZNF154 HNMT EAF2 GPR15 PHGDH SLC44A4 MAP3K5 CLDND1 SH3YL1 DIP2C P2RX5 MAPK14 AIM2 PYHIN1 ERGIC1 IFITM2 TIMM10 CHI3L2 MRPL51 VOPP1 TXK PTPN7 LGALS3BP GZMH HEATR6 HOXB2 WFDC3 SLC26A8 STYXL1 RNASET2 DUS2 PSMB8 LEPROTL1 TTC39C GABBR1 HLA-B GDAP1 IFITM1 VPREB3 FUT7 ZNF418 DHX58 EPB41L3 GSDMB SCIMP TRIM26 PSMB9 SATB1 PPDPF EML4 NPDC1 RBM6 ADAM17 ACP1 CD22 ZNF318 PLSCR1 CR2 WEE1

Column: ACEL-21-e13608-s002.xlsx-TabS23-Unnamed_8
Caption: 3329 African ancestry (AA, mean age 59, 70% women) participants from 15 cohorts (Table **S1**)  Tables S1‐S4  Click here for additional data file
Genes (99): TXLNA POLK HAPLN3 ATP6V1B2 SEZ6 UBE2C MYH10 GIGYF2 ANKFY1 CISH ATF6B KCNQ4 HABP2 PLEC ZMYND8 ARHGDIA RPTOR MOB3A VMP1 AHRR CD68 CDC42BPB RIN1 S100A2 FCMR ERGIC1 EMP2 NADK BEST3 TNIP2 DNTT PIM1 ENTPD8 SEMA7A RAB11FIP1 ELN BANP LONP1 LDLRAD4 FKBP5 ARID5B DZIP1L SSR3 PDLIM7 ZNF709 KCNS1 USF2 RALGDS BMP2 SMAD3 PANK4 PTBP3 SH3BP5 ATP2B4 VPS52 IFITM1 MYO1E TRPS1 TUBB NPM1 EDN2 TSKU BAHD1 SGCE GDF11 GAPDH ZNF175 SSH3 JARID2 SMAD6 TOM1L2 SLPI CAMTA1 BTLA ZNF34 NAT10 AHCYL2 SUMF2 PRR15 PEX10 BCL3 ARG2 LRMDA RPS6KA2 GPR15 BTBD19 POLR3GL DEAF1 TNFRSF4 VARS1 ZNF771 SOCS3 INPP5E ZEB2 PIK3R2 TAP2 ARHGEF2 NLRC5 ALDH3B2
